Gene lists read by software from the paper's tables and supplementary files (Rummagene). Names were converted to human gene symbols, whatever the organism studied; row order is not kept.

Genes (89): ACTB, ADGRB1, AKT1, ANG, ANGPT1, ANGPT2, ANGPTL4, ANPEP, B2M, CCL11, CCL2, CCN2, CDH5, CNMD, COL18A1, COL4A3, CXCL1, CXCL10, CXCL5, CXCL6, CXCL8, CXCL9, EDN1, EFNA1, EFNB2, EGF, ENG, EPHB4, ERBB2, F3, FGF1, FGF2, FGFR3, FLT1, FN1, GAPDH, HGF, HIF1A, HPRT1, HPSE, ID1, IFNA1, IFNG, IGF1, IL1B, IL6, ITGAV, ITGB3, JAG1, KDR, LEP, MDK, MMP14, MMP2, MMP9, NOS3, NOTCH4, NRP1, NRP2, PDGFA, PECAM1, PF4, PGF, PLAU, PLG, PROK2, PTGS1, RPLP0, S1PR1, SERPINE1, SERPINF1, SPHK1, TEK, TGFA, TGFB1, TGFB2, TGFBR1, THBS1, THBS2, TIE1, TIMP1, TIMP2, TIMP3, TNF, TYMP, VEGFA, VEGFB, VEGFC, VEGFD
Column: CAS-112-1289-s008.docx-0-Gene_Symbol
Caption: were downregulated, and proangiogenic factor mRNAs were upregulated in tumor cells (Figure 2E, Table **S2**)  Table S2  Click here for additional data file

Paper: PMC7935780
